Source: Rummagene, which extracts columns of genes from supplementary tables. Genes are given as human symbols even where the study used another organism, and not in the table's order.

Genes (13): CDC123, CDKAL1, CDKN2B, DENND5B, HHEX, IDE, KCNQ1, KIF11, PAX4, PI4K2B, SINHCAF, SLC30A8, SND1
Column: 41422_2020_322_MOESM17_ESM.xlsx-S10-Unnamed_14
Caption: identified a novel locus associated with FBG in DENND5B (Fig. 7a; Supplementary information, Table S**10**)  Supplementary information, Table S10

Genes (13): CADM2, CDH9, CSF2, EVI5, MGAT4C, PRIM2, TMEM64, TNFSF4, TPK1, UQCRFS1, ZNF37A, ZNF727, ZNF804A
Column: 41422_2020_322_MOESM18_ESM.xlsx-S11-Unnamed_11
Caption: gene loci associated with type 2 diabetes with common SNPs in CDKAL1, SLC30A8, SND1-PAX4, IDE-KIF**11**  Supplementary information, Table S11

Genes (7): DUOX2, DUOXA2, SLC26A4, SPINK1, TG, TRHR, TSHR
Column: 41422_2020_322_MOESM15_ESM.xlsx-S8-Unnamed_4
Caption: in the ChinaMAP, we filtered the pathogenic variants with the annotation of ClinVar database (201**8**)  Supplementary information, Table S8

Genes (88): AJM1, ANGPTL4, ANXA7, ARHGEF1, ATG10, BCR, BET1, CADM3, CADPS2, CALB2, CBX5, CCDC122, CCDC43, CCDC73, CCK, CD151, CENPC, CHMP6, COL14A1, DMXL1, DTX3, EEF1AKMT1, EIF2S1, ERMP1, EYA4, FAM168B, FAM181B, FBXW12, GINS3, GPN2, HEXD, HLF, HMG20A, HSD11B1L, ITGB3BP, KCNN1, KCTD18, LZTS3, MAFA, MAFG, MAVS, MCMBP, MED22, MGST3, MIMS1, MRPL52, MTMR9, NLRC5, NPLOC4, NUP35, ORM1, OSBPL3, PAX6, PCBD1, PI4K2A, PLCB3, PMPCA, PPIG, PRAMEF10, PRMT2, PRRC1, PRRT4, PTPN11, RAF1, RASGRP1, RHOBTB2, RHPN2, RPL6, SARM1, SCN3B, SELP, SLC44A1, SLC9D1, SOWAHB, SOX4, ST3GAL4, STXBP5, SUFU, TAF11, TAOK3, TBX21, TRIM32, UTP11, VPS37B, ZDHHC16, ZFAND2B, ZNF808, ZNF821
Column: 41422_2020_322_MOESM19_ESM.xlsx-S12-Unnamed_1
Caption: type 2 diabetes with common SNPs in CDKAL1, SLC30A8, SND1-PAX4, IDE-KIF11-HHEX, CDKN2A-CDKN2B, KCNQ1 and CDC**12**  Supplementary information, Table S12

Genes (1672): A2ML1, A4GALT, AAAS, AAGAB, AARS2, AASS, ABCA1, ABCA12, ABCA3, ABCA4, ABCA7, ABCB1, ABCB11, ABCB4, ABCB6, ABCC12, ABCC2, ABCC6, ABCC8, ABCC9, ABCG1, ABCG5, ABCG8, ABHD14A-ACY1, ABHD5, ACAD8, ACAD9, ACADM, ACADS, ACADSB, ACADVL, ACAT1, ACE, ACO2, ACOX1, ACP5, ACSF3, ACTA1, ACTN1, ACTRT3, ACVRL1, ADA, ADA2, ADAMTS1, ADAMTS13, ADAMTSL2, ADAMTSL4, ADAR, ADGRV1, ADIPOQ, ADSL, ADSS1, AFG2A, AGA, AGBL1, AGK, AGL, AGPAT2, AGT, AGTR1, AGXT, AGXT2, AHI1, AHSP, AICDA, AIP, AIPL1, AIRE, AK2, AKR1D1, ALAD, ALB, ALDH18A1, ALDH1B1, ALDH3A2, ALDH5A1, ALDH7A1, ALDOA, ALDOB, ALG1, ALG12, ALG6, ALG8, ALK, ALOX12B, ALOXE3, ALPL, ALX3, AMACR, AMH, AMHR2, AMN, AMPD1, AMPD2, AMPD3, AMT, ANG, ANGPTL3, ANGPTL4, ANK1, ANK2, ANKRD1, ANKRD26, ANKS6, ANO10, ANO5, ANTXR1, ANTXR2, AP1S3, AP3B1, AP4M1, AP4S1, APAF1, APC, APOA1, APOA4, APOA5, APOB, APOC2, APOE, APP, APRT, APTX, AQP2, ARFGEF2, ARG1, ARHGEF15, ARHGEF39, ARID1B, ARMC5, ARSA, ARSB, ASAH1, ASB10, ASL, ASPA, ASPM, ASS1, ASXL3, ATG7, ATL1, ATM, ATP13A2, ATP2A1, ATP2A2, ATP2A3, ATP2B2, ATP2B4, ATP2C1, ATP6V0A2, ATP6V0A4, ATP6V1B1, ATP7B, ATP8B1, AXIN1, AXIN2, AXL, B3GALNT2, B3GALT6, B3GAT3, B3GLCT, B4GALNT1, BAG3, BAP1, BARD1, BBS1, BBS10, BBS12, BBS2, BBS4, BBS7, BBS9, BCHE, BCKDHA, BCKDHB, BCL9L, BCS1L, BEST1, BICD2, BIVM-ERCC5, BLM, BMP1, BMP4, BMP6, BMPR2, BRCA1, BRCA2, BRF1, BRIP1, BSCL2, BSND, BTD, BUB1B, BUB3, C19orf12, C1QB, C3, C5, C6, C7, C8B, C9, CA1, CA2, CA4, CABIN1, CABP2, CABP4, CACNA1A, CACNA1C, CACNA1G, CACNA1H, CACNA1S, CACNA2D4, CACNB2, CALR, CANT1, CAPN12, CAPN3, CARD14, CARD9, CARS2, CASQ2, CASR, CAT, CAV3, CAVIN4, CBLB, CBS, CC2D2A, CCBE1, CCDC39, CCDC40, CCDC78, CCDC88C, CCM2, CCN6, CCNF, CCNO, CCS, CD207, CD247, CD2AP, CD36, CD46, CDAN1, CDH1, CDH15, CDH23, CDHR1, CDK4, CDKL3, CDKN1B, CDKN2A, CDT1, CELSR1, CEMIP, CEP152, CEP290, CEP41, CEP83, CERKL, CETP, CFAP410, CFAP418, CFH, CFHR5, CFI, CFL2, CFTR, CHAT, CHD1L, CHD2, CHD7, CHD8, CHEK2, CHIT1, CHKB, CHMP2B, CHRNA1, CHRNA2, CHRNA4, CHRNB1, CHRNB2, CHRND, CHRNE, CHRNG, CHST6, CHST8, CIB2, CITED2, CLASP1, CLCN1, CLCN2, CLCN7, CLCNKB, CLDN14, CLDN16, CLN3, CLN5, CLN6, CLRN1, CNGA1, CNGA3, CNGB1, CNGB3, CNNM4, CNTNAP2, CNTNAP3, COG2, COG5, COL11A1, COL12A1, COL17A1, COL1A1, COL1A2, COL25A1, COL2A1, COL3A1, COL4A2, COL4A3, COL4A4, COL6A1, COL6A2, COL6A3, COL7A1, COL8A2, COL9A3, COLQ, COQ2, COQ4, COQ6, COQ8A, COQ8B, COX10, COX4I2, COX6A1, COX6B1, CP, CPA1, CPAP, CPLANE1, CPOX, CPS1, CPT1A, CPT2, CR1, CR2, CRB1, CRB2, CRELD1, CRELD2, CRLF1, CRPPA, CRX, CRYAA, CRYAB, CRYBB1, CRYBB2, CRYBB3, CRYGD, CRYGS, CSF1R, CSNK1D, CSPP1, CSTB, CTC1, CTNND2, CTNS, CTRC, CTSA, CTSC, CTSD, CTSK, CUBN, CUL7, CWF19L1, CYB5R3, CYBA, CYP11A1, CYP11B1, CYP11B2, CYP17A1, CYP19A1, CYP1B1, CYP24A1, CYP27A1, CYP27B1, CYP2C8, CYP2C9, CYP2R1, CYP3A43, CYP3A7-CYP3A51P, CYP4F22, CYP4V2, CYP7B1, D2HGDH, DACH1, DAG1, DAO, DARS2, DBH, DBT, DCHS1, DCLRE1C, DCPS, DCTN1, DDC, DDHD2, DDX11, DEFA4, DEPDC5, DES, DGUOK, DHCR7, DHODH, DHTKD1, DIAPH3, DICER1, DIS3L2, DISC1, DLC1, DLG1, DLGAP3, DLL3, DNAH1, DNAH5, DNAI1, DNAI2, DNAJC13, DNASE1, DNM2, DNMT3A, DOCK6, DOCK8, DOK7, DPAGT1, DPY19L2, DPYD, DPYS, DSC2, DSG2, DSG4, DSP, DTNA, DUOX2, DUOXA2, DYNC2H1, DYNC2I2, DYSF, EARS2, ECE1, ECEL1, ECHS1, ECM1, EDAR, EDN3, EDNRB, EFEMP2, EFHC1, EGLN1, EHMT1, EIF2AK4, EIF2B2, EIF2B4, EIF2B5, EIF4G1, ELN, ELP1, EMILIN1, ENG, ENO3, ENPP1, EPAS1, EPB42, EPCAM, EPG5, EPHA2, EPHA4, EPHX1, EPM2A, EPOR, EPX, ERCC2, ERCC3, ERCC6, ERCC6L2, ERCC8, ESPN, ESRRA, ESRRB, ETFA, ETFB, ETFDH, ETHE1, EVC2, EXO1, EXOSC3, EXOSC8, EXT1, EXT2, EYA1, EYA4, EYS, F10, F11, F12, F13A1, F2, F5, F7, FA2H, FAAH, FAH, FAM161A, FAM20C, FANCA, FANCC, FANCD2, FANCE, FANCG, FANCI, FANCL, FANCM, FARS2, FAS, FASN, FAT1, FAT4, FBLN1, FBLN2, FBLN5, FBN1, FBN2, FBP1, FBXL4, FCGR1A, FCN1, FECH, FERMT1, FERMT3, FGA, FGB, FGF3, FGF5, FGF8, FGFR1, FGFR2, FGFR3, FGG, FH, FHOD3, FIG4, FKBP10, FKRP, FKTN, FLG, FLNB, FLNC, FLT1, FLT4, FLVCR1, FLVCR2, FMO3, FN1, FOXA2, FOXA3, FOXC1, FOXE3, FOXF1, FOXH1, FOXL2, FOXRED1, FREM2, FRZB, FSCN2, FTL, FUCA1, FUS, FUT1, FUT2, FUT6, FUZ, FXN, FZD4, FZD6, G6PC1, G6PC3, GAA, GABRA6, GABRB3, GAL3ST4, GALC, GALE, GALK1, GALNS, GALNT12, GALNT14, GALNT2, GALNT3, GALT, GAMT, GAN, GATA2, GATA4, GATA5, GATA6, GATM, GBE1, GCDH, GCGR, GCH1, GCK, GCKR, GCM2, GDAP1, GDF3, GDF5, GDF6, GDF9, GDNF, GFAP, GFER, GFM1, GFM2, GGCX, GH1, GHR, GHRHR, GHSR, GIGYF2, GJA1, GJB2, GJB3, GJB4, GJB6, GJC2, GJC3, GLB1, GLDC, GLI1, GLI2, GLI3, GLMN, GLRA1, GLRB, GLRX5, GM2A, GMPPA, GMPPB, GNB1L, GNE, GNPTAB, GNPTG, GNRHR, GORAB, GOSR2, GP1BA, GP1BB, GP9, GPD1, GPD1L, GPI, GPIHBP1, GPR161, GPT, GRHPR, GRIN2A, GRIP1, GRM6, GRN, GRXCR1, GSS, GUCA1B, GUCY2D, GUSB, GYG1, GYS1, GYS2, H6PD, HADH, HADHB, HAL, HAMP, HARS1, HAX1, HBA1, HBA2, HBB, HBD, HBG2, HCN4, HCRTR2, HEXA, HEXB, HFE, HFM1, HGD, HGSNAT, HINT1, HJV, HK2, HLCS, HMBS, HMCN1, HMGCL, HMGCS2, HNF1A, HNF4A, HOGA1, HOMEZ, HOXA10, HOXA4, HOXB6, HOXD13, HOXD4, HPD, HPGD, HPS1, HPS6, HS6ST1, HSD11B2, HSD17B3, HSD17B4, HSD3B2, HSD3B7, HSF2, HSF4, HSPA9, HSPB1, HSPG2, HTRA2, HYAL1, IAPP, IARS2, IDUA, IFNGR1, IFT140, IFT172, IFT54, IFT81, IGF1R, IGFALS, IGHMBP2, IL10RA, IL11RA, IL12RB1, IL17F, IL17RD, IL36RN, IL7R, ILDR1, IMPG2, INHA, INPP5E, INS, INS-IGF2, INSL3, INSR, INVS, IQCB1, IRF3, IRF8, IRS1, ITGA2B, ITGA6, ITGA7, ITGA9, ITGB2, ITGB3, ITGB4, ITGB6, IVD, JAG1, JAK3, JPH2, JUP, KARS1, KBTBD13, KCNA5, KCNB2, KCND3, KCNE1, KCNE2, KCNE3, KCNH2, KCNJ1, KCNJ10, KCNJ11, KCNJ2, KCNJ5, KCNQ1, KCNQ2, KCNQ4, KCNT1, KCNV2, KCTD7, KERA, KHK, KIAA0586, KIF1B, KIF5A, KIF7, KIRREL3, KISS1, KISS1R, KIT, KLF1, KLF10, KLF11, KLHL10, KLHL3, KLHL40, KLK12, KLKB1, KMT2B, KMT2D, KRIT1, KRT14, KRT18, KRT3, KRT4, KRT5, KRT6B, KRT74, KRT8, KRT83, KRT9, KSR2, L2HGDH, LAMA1, LAMA2, LAMA3, LAMA4, LAMA5, LAMB2, LAMB3, LAMC2, LAMC3, LARP7, LARS1, LARS2, LBR, LCA5, LCAT, LDB3, LDHA, LDHB, LDLR, LDLRAP1, LEFTY2, LGI1, LHFPL5, LHX3, LHX4, LIG4, LIMS2, LIPA, LIPC, LIPG, LIPH, LIPI, LMAN1, LMBR1, LMNA, LMNB2, LONP1, LOXHD1, LPA, LPAR6, LPIN1, LPIN2, LPIN3, LPL, LRBA, LRIT3, LRMDA, LRP4, LRP5, LRP6, LRPAP1, LRRK2, LRTOMT, LTBP2, LZTR1, MAB21L2, MAFB, MAK, MAN2B1, MANBA, MAP3K1, MAP3K6, MAP4, MAPT, MAT1A, MATN3, MAX, MBD1, MC1R, MC2R, MC3R, MC4R, MCCC1, MCCC2, MCEE, MCHR1, MCM2, MED13L, MED23, MEFV, MEN1, MERTK, MESP1, MET, METTL23, MFAP5, MFF, MFN2, MFRP, MFSD2A, MFSD8, MGME1, MIP, MITF, MKKS, MKRN3, MKS1, MLC1, MLH1, MLH3, MLPH, MLYCD, MMAA, MMAB, MMACHC, MMADHC, MME, MMP20, MMUT, MNX1, MOCS1, MOCS2, MOGS, MPDZ, MPI, MPL, MPLKIP, MPO, MPV17, MPZ, MRAP, MRE11, MRPL10, MSH2, MSH6, MST1R, MSX1, MTFMT, MTHFR, MTNR1B, MTO1, MTR, MTRFR, MTRR, MUSK, MUTYH, MVD, MVK, MYBPC3, MYD88, MYF6, MYH14, MYH2, MYH3, MYH6, MYH7, MYH9, MYL2, MYL3, MYO15A, MYO1E, MYO3A, MYO5B, MYO6, MYO7A, MYOC, MYPN, NAGA, NAGLU, NAGPA, NAGS, NANOS1, NBN, NCF1, NCF2, NCOA6, NCSTN, NDST1, NDUFA10, NDUFA13, NDUFAF1, NDUFAF2, NDUFAF5, NDUFAF6, NDUFS1, NDUFS2, NDUFS3, NDUFS4, NDUFS8, NDUFV1, NEB, NECTIN1, NEFH, NEFL, NEFM, NEK8, NEUROD1, NEXN, NF1, NF2, NFU1, NHERF1, NHLRC1, NIN, NIPA2, NIPAL4, NIPBL, NKX2-1, NKX2-5, NLRP12, NLRP3, NMNAT1, NOBOX, NOD2, NODAL, NOL3, NOTCH1, NOTCH3, NPC1, NPC1L1, NPC2, NPHP1, NPHP3, NPHP4, NPHS1, NPHS2, NPPA, NR0B2, NR2E3, NR2F2, NR5A1, NRG1, NRGN, NRXN1, NSUN2, NT5C3A, NT5E, NTF4, NTRK1, NTRK3, NUP93, OARD1, OAT, OBSCN, OBSL1, OCA2, ODAD1, OPA1, OPA3, OPLAH, OPN1SW, OPTN, ORC4, OSMR, OTOA, OTOF, OTOGL, OTOR, OTX2, P2RX1, P2RX2, P2RY12, P3H1, P4HA2, PAH, PALB2, PANK2, PAPSS2, PARK7, PAX1, PAX3, PAX4, PAX6, PAX9, PC, PCARE, PCBD1, PCCA, PCCB, PCDH15, PCDHB4, PCM1, PCNT, PCSK1, PCSK9, PCYT1A, PDE11A, PDE6A, PDE6B, PDE6C, PDE6G, PDGFRB, PDHX, PDX1, PDYN, PEPD, PER3, PEX1, PEX10, PEX12, PEX13, PEX16, PEX26, PEX5, PEX6, PEX7, PFKM, PGAM2, PGM1, PGM3, PHB1, PHGDH, PHKG2, PHYH, PHYKPL, PIBF1, PIEZO1, PIF1, PIGN, PIGO, PIGT, PINK1, PJVK, PKD1, PKD2, PKHD1, PKP2, PLA2G6, PLA2G7, PLCD1, PLCE1, PLCZ1, PLD3, PLEC, PLG, PLN, PLOD1, PMM2, PMP22, PMS2, PNKP, PNP, PNPLA1, PNPLA2, PNPLA6, PNPO, POC1A, POC5, POFUT1, POGLUT1, POLE, POLG, POLH, POLR1C, POLR1D, POLR3A, POLR3B, POMGNT1, POMGNT2, POMT1, POMT2, POP1, POR, POU4F3, PPIB, PPOX, PPT1, PRCD, PRDM12, PRF1, PRG4, PRICKLE1, PRIMPOL, PRKAG3, PRKCSH, PRKN, PRKRA, PRMT7, PRNP, PROC, PROCR, PROK2, PROKR2, PROM1, PROS1, PRPH2, PRRT2, PRSS56, PRX, PSEN1, PSEN2, PSPN, PSTPIP1, PTCH1, PTCH2, PTEN, PTGIS, PTPN11, PTPRQ, PTS, PYCR1, PYGL, PYGM, QDPR, RAB28, RAB3GAP2, RAD50, RAD51B, RAD51C, RAD51D, RAF1, RAG1, RAG2, RAI1, RALGDS, RAPSN, RARS1, RARS2, RASA1, RASAL1, RB1, RBM20, RBP3, RBSN, RCBTB1, RD3, RDH11, RDH12, RDH5, RDX, RECQL, RECQL4, RECQL5, REEP1, RELN, REN, RET, RFT1, RGR, RGS2, RGS9BP, RHO, RIMS1, RIPK4, RLBP1, RNASEH1, RNASEH2A, RNASEH2B, RNF135, RNF168, RNF213, RNF216, ROBO3, ROGDI, ROM1, ROR2, RP1, RP1L1, RP9, RPE65, RPGRIP1, RPGRIP1L, RRM2B, RSPH1, RSPH3, RSPO4, RTEL1, RTN4IP1, RUNX1, RYR1, RYR2, SACS, SAG, SALL4, SAMD9, SAMHD1, SAR1B, SART3, SBDS, SBF1, SCN10A, SCN11A, SCN1A, SCN1B, SCN2A, SCN2B, SCN3A, SCN3B, SCN4A, SCN4B, SCN5A, SCN8A, SCN9A, SCNN1A, SCNN1B, SCNN1G, SCO2, SDHA, SDHB, SDHC, SDHD, SEC23B, SEC24B, SEC24D, SELENON, SEMA3A, SEMA3C, SEMA3E, SEMA4A, SEMA7A, SEPSECS, SERAC1, SERPINA1, SERPINA3, SERPINB7, SERPINC1, SERPIND1, SERPING1, SETX, SFTPB, SFTPC, SFXN4, SGCA, SGCB, SGCD, SGCG, SGSH, SH2B1, SH3TC2, SHH, SHPK, SHROOM3, SIAE, SIL1, SIRT3, SIX2, SIX5, SKIC3, SLC10A2, SLC12A1, SLC12A3, SLC12A5, SLC14A1, SLC16A12, SLC17A8, SLC17A9, SLC19A2, SLC19A3, SLC1A3, SLC1A4, SLC22A12, SLC22A5, SLC24A1, SLC24A5, SLC25A13, SLC25A15, SLC25A20, SLC25A26, SLC25A38, SLC26A2, SLC26A3, SLC26A4, SLC26A8, SLC29A3, SLC2A1, SLC2A10, SLC2A2, SLC2A9, SLC34A1, SLC34A2, SLC34A3, SLC35D3, SLC36A2, SLC38A8, SLC39A13, SLC39A5, SLC3A1, SLC40A1, SLC45A2, SLC46A1, SLC4A1, SLC4A11, SLC4A4, SLC52A2, SLC52A3, SLC5A1, SLC5A2, SLC5A5, SLC6A19, SLC6A5, SLC7A14, SLC7A7, SLC7A9, SLCO1B1, SLCO1B3, SLCO2A1, SLURP1, SLX4, SMAD9, SMARCAL1, SMO, SMPD1, SNCA, SNCB, SNTA1, SNX10, SNX14, SOCS3, SOCS4, SOD1, SOHLH1, SORL1, SORT1, SOS1, SOX17, SOX2, SOX9, SPACA6, SPAST, SPATA16, SPATA7, SPEG, SPG11, SPG21, SPG7, SPINK1, SPINK5, SPP2, SPR, SPTAN1, SPTB, SPTLC2, SQSTM1, SRD5A2, SREBF1, SRGAP1, SS18L1, SSH1, STAR, STIL, STK11, STRA6, STRC, STUB1, STX11, STX1A, STX3, STXBP2, STXBP5L, SUCLA2, SUCLG1, SUGCT, SUMF1, SUN1, SUN2, SUOX, SURF1, SYCP3, SYN2, SYNE1, SYNE2, SYNJ1, SYNM, SYNPO, TAC3, TACC2, TACO1, TACR3, TACSTD2, TANGO2, TARDBP, TAT, TBC1D1, TBC1D24, TBCK, TBX1, TBX15, TBX19, TBX2, TBX20, TBX5, TBXA2R, TBXAS1, TBXT, TCAP, TCIRG1, TCN2, TCOF1, TCTN2, TECTA, TELO2, TENM4, TERT, TF, TFR2, TG, TGFB1, TGFBI, TGFBR1, TGFBR2, TGFBR3, TGIF1, TGM1, TGM5, TGM6, TH, THAP1, THBD, THBS1, TIMP3, TINF2, TIRAP, TJP2, TK2, TLR3, TMC1, TMC6, TMEM126A, TMEM127, TMEM132E, TMEM216, TMEM237, TMEM240, TMEM43, TMEM67, TMEM70, TMIE, TMPRSS3, TMPRSS4, TMPRSS5, TMPRSS6, TNC, TNFRSF13B, TNFRSF1A, TNFRSF4, TNFRSF6B, TNFSF12-TNFSF13, TNNI3, TNNT2, TOR1A, TP53, TP63, TPH2, TPI1, TPMT, TPO, TPP1, TPRN, TRAP1, TREM2, TREX1, TRHR, TRIM22, TRIM55, TRIOBP, TRMT10A, TRMU, TRNT1, TRPM2, TRPM4, TRPS1, TSC1, TSC2, TSEN54, TSHR, TSPAN12, TSPEAR, TTC21B, TTC7A, TTI2, TTN, TTR, TUBB1, TUBB4A, TUBGCP6, TULP1, TWIST1, TXNRD2, TYK2, TYMP, TYR, TYRP1, UBE3B, UCP3, UGT1A1, UGT1A5, UMOD, UMPS, UNC119, UNC13D, UPB1, UPK3A, UROC1, UROD, UROS, USH1C, USH2A, VANGL1, VANGL2, VAPB, VCAN, VCL, VDR, VEGFA, VHL, VIPAS39, VLDLR, VMA22, VPS13A, VPS13B, VPS33B, VPS53, VRK1, VSX1, VWF, WASHC5, WBP2, WDR11, WDR19, WDR35, WDR36, WFS1, WHRN, WNK1, WNT1, WNT10A, WNT7A, WRAP53, WRN, WT1, WWOX, XAF1, XDH, XIRP2, XPA, XPC, XPO5, YARS1, ZAP70, ZBTB24, ZEB1, ZEB2, ZFYVE26, ZMPSTE24, ZMYND10, ZMYND15, ZNF423, ZNF469, ZNF526, ZNF644, ZNF687, ZP1
Column: 41422_2020_322_MOESM14_ESM.xlsx-S7-Unnamed_8
Caption: likely pathogenic by the ClinVar or ACMG, respectively (Fig. 3c and Supplementary information, Table S**7**)  Supplementary information, Table S7

Paper: PMC7609296
